Paper: PMC12790736 (part 1 of 4)
Source: Rummagene, which extracts columns of genes from supplementary tables. Genes are given as human symbols even where the study used another organism, and not in the table's order.

Column: mmc1.pdf-1-OGN_FNDC1; mmc3.pdf-114-OGN_FNDC1
Genes (13): SOX4, IGFBP6, C1QTNF3, POSTN, COL6A6, SPRY1, DCN, EGFL6, NTN4, PAX7, NOTCH3, PDGFRL, SPATS2L

Column: mmc1.pdf-3-HAS2; mmc3.pdf-116-HAS2
Genes (32): PTPRB, PTGFR, PTPRCAP, ABCC9, PDGFD, SIDT1, DCX, RNASE1, ADIRF, CORO1A, STMN4, SLC25A42, COXFA4L2, NKG7, SPHK1, EDNRA, ACACB, BEX1, PLN, ITGA8, CCL5, ACAN, ACTG2, CDH5, CXADR, RERGL, RGS5, VWF, KLRB1, ACKR1, STMN2, CD93

Column: mmc2.xlsx-4-DMTvsAMF-geneID
Genes (1457): CDK20, MYCN, LIF, LCAT, MAP3K10, OSBP2, POSTN, LYVE1, TFAP4, TICRR, TRPV1, HOXB8, IL18, MASP2, GPR37, SLC6A16, ADGRL1, KIF5C, STC2, REPS2, TRERF1, RHPN1, KIF23, EDIL3, MTCL1, SPSB4, CENPI, UBE2C, FAM234B, SEMA3A, SLC19A1, CLIC2, NHSL1, ADCY4, ASIC4, FAM107A, ZNF367, BRCA2, SNCA, FBN3, JHY, ZFY, LRTM1, HOXB5, AKNA, YJEFN3, HAGHL, MXD3, RIMS3, EVC, GSDMB, MTSS2, DEPDC1, UTS2R, B4GALNT3, KREMEN2, RFX2, IL17B, MORN1, TWIST1, TSPOAP1, TRIM46, SPC24, DCC, SLC6A15, SH3PXD2B, CSF1R, SYT14, SLC45A3, RTL5, ANKRD65, PLEKHH1, L1TD1, PROCA1, SLIT1, TMEM273, NRG4, EXO1, CDC25A, PCSK9, MATCAP2, SEMA7A, DOT1L, RAB36, MTHFD1L, LLGL1, ZNF446, FAT1, LIMK1, CEACAM19, LRFN5, TMEM158, DLG3, STBD1, TENM2, MREG, LSMEM2, SLC45A4, CA12, AQP4, GDF15, MEX3D, CENPU, CDH4, KBTBD13, TMEM45A, PEBP4, B4GALT6, SPINDOC, ARSJ, SYTL5, PTPRJ, C3orf52, KCNQ3, DNAH14, GLDC, LSM11, P3H2, COL26A1, CLHC1, DAGLA, ZNF486, HSD17B14, ALDH1L1, DPF1, MFNG, TONSL, RPS6KA6, XKR5, GREM2, NLGN2, NBPF26, ZNF280D, GTSE1, PLEKHG4, UTY, WNK3, ROBO4, ADAMTS3, CDON, CD37, PDE1C, ZC3H7B, ASTN1, COL4A6, ZNF382, GAS2L3, PBK, OLFM2, HEPH, ABHD15, HBB, KIAA0513, GYG2, TRIM66, KIAA1549L, TIAM1, FASN, FERMT1, CRAMP1, ZNF707, CSDC2, SOX2, ZNF90, SCD5, QNG1, MERTK, RSKR, ZC3H12B, HOXA2, ZNF804A, DPY19L2, NCAPG, FANCI, COL7A1, KLF16, FRMPD1, HUNK, MS4A4A, CENPE, ZKSCAN7, CHRNG, DUSP29, LZTS1, SLC4A3, NPNT, PEG10, TUBB2B, GMFG, PCDH7, ZNF892, FOLR2, DDO, GNLY, SCG2, MSI1, VSTM2L, NBPF14, FIRRM, HOXB6, TENM4, NDST3, PROSER3, RAMP3, PPP1R26, COL11A1, CGNL1, IDO1, CLCN1, STMN2, PRR5L, BICRA, EIF1AY, HS3ST5, PTPRF, PROSER2, WBP1, GRIK5, COL27A1, SLC7A11, PRMT2IP, KCNK2, ITGB8, SLC16A9, ANKRD2, CIMAP1B, FCER1G, SFRP1, C1orf226, C20orf96, KDM4A, ZNF324B, COL24A1, PDE10A, ANKEF1, PCNX2, SLX4, CPXM1, HSD11B1, MMP9, NEFH, NAP1L2, ZNF391, TRAPPC14, CA11, ARFGEF3, HLA-DRB5, UBE2QL1, SLC24A1, UNC5D, DOCK3, BMP7, DSP, TCAF2, SULT4A1, ZNF687, PI15, CRABP1, HELLS, SDK1, C5, JADE3, ERCC6L, FGF5, KMT2B, FAM162B, EPS8L2, GALNT17, PPDPFL, MRC1, STRIT1, TPCN2, ITGB3, PARD6G, YPEL4, SBK2, MAGEL2, SSC4D, TRIM6, MFSD2A, IGDCC3, CHSY3, PCDHB5, APOD, TM4SF18, IGF2BP1, NGFR, FBXL19, SCD, MAOB, QSOX2, CENPA, KHDC1, NDST4, KRABD3, FLVCR2, IL33, KCNQ4, TENT5B, TOX3, GLIS3, TCTN2, ASB15, PAK3, KMT5C, NINL, COL2A1, UBASH3B, PCDHGB7, HJURP, SSC5D, SPTBN2, APOBEC3F, ALDH3B1, GIMAP2, TLCD2, PRR5, TRPC4, DIAPH3, DUSP5, LAD1, FSD1, FBLIM1, COL11A2, NKD1, KATNAL2, LRATD1, UHRF1, ZCWPW2, NCR3LG1, ARSI, ZNF280B, DTL, WDR27, STRA6, HEY2, EMCN, ATRNL1, MYL2, APOL3, ARHGEF39, ACSM5, EIF4A1, MAST3, DNA2, MAMDC4, CARD11, TNC, MST1, BRIP1, ARID3B, SHD, FOXD1, ANAPC2, DPT, NLGN1, FZD2, ST8SIA2, CABLES1, CRELD1, NINJ2, ADAMTS6, KANK4, SPACA6, SPAG5, SACK1H, FAM171A2, ATP10A, ZNF70, HNF1B, CCDC15, ADH1C, MMP28, TMEM200A, ITGA4, GREB1, PGPEP1L, CTTNBP2, SGPP2, SPACA9, IKBKE, PPP1R9B, PIEZO2, CASP1, ZSWIM9, BCL6B, KIF3C, H3C6, ADGRB2, SACK1D, KCNC3, SMCO1, MOCOS, GIPC2, ZBTB12, KIF20A, ZSCAN20, POTEF, C1QTNF6, PPM1E, PRORP, ARHGEF25, CEMIP, DCX, MS4A6A, CLDN15, RNF215, SYNGAP1, CDH5, ZNF710, ZFP42, COL19A1, SKI, CCNF, STX1B, CTXN1, RECQL4, LOC122539214, MAPK8IP1, DUSP4, PCDHGC4, HROB, C1QC, LIN28B, FZD8, MEIS2, ZNF366, ZIC2, FMO3, B3GNT9, CDK5RAP3, IER3, LRRC30, ARHGAP9, TMEM51, JAKMIP2, TYMS, LGR5, ZNF503, CEP55, NPHP4, NEFL, TPX2, RMI2, LMO1, EXPH5, LIN28A, PCDHA10, CASQ1, ZNF517, SKA3, WNT9A, ADAMTS4, TMTC2, ORC1, CDCA2, NOG, NOTCH4, FGD1, CADM4, SPEF2, DKK1, TAGLN3, SPRED3, DDX3Y, ADAMTS2, TRIM4, SORCS1, GGTA1, SLC36A2, ACKR1, DBF4B, NTM, LRP8, PCDH19, DZANK1, CAMKK1, RND2, CCDC71, KDM1B, STRADA, MESP1, RNF175, CIROZ, C21orf58, NR2F1, PABPC1L, WDR76, PRPH2, ADORA1, NBPF9, HMMR, BCL9L, GNG4, TIMP4, TRIM14, PRRT4, PNMA8A, CLSTN3, ABAT, NDC80, CELSR2, DLL4, SLCO2B1, EPHA7, FGFR2, SHANK1, NRK, GSDMC, FMN1, CRACD, FMO2, PLXNB1, NTN1, SGO1, CCDC120, COL25A1, IGSF9B, NHS, TMEM233, C1QB, GOLGA8B, RAC3, SETD1B, RRM2, VAT1L, FLVCR1, GINS4, MAPKBP1, APLP1, NAT14, NLGN3, KLHL14, ZNF525, KIF2C, MYO5B, SHE, CXXC4, SALL2, ICAM2, CACNA1H, CELSR3, LRRC3, RPS4Y1, MMP14, F2RL2, SLC41A2, RET, BORA, ZNF730, BEX1, NRCAM, CDC20, RABL2A, PGBD5, SLC14A1, CCDC40, GALNT5, GPR137C, KIF18A, SHROOM3, RAPGEFL1, ELAVL2, TMSB15A, SLC38A5, VIT, SOX18, HOXB3, DNAJC6, ADAMTS16, HASPIN, H1-4, COL5A3, FAM222A, ARHGAP33, LRRC2, CD34, ABCA6, AFF2, TC2N, WASF1, COL8A2, LBX1, ZNF286A, CLDN6, RNF128, GALNT15, CELSR1, NHEJ1, ASB10, USP49, SLX4IP, SGO2, CHEK2, RHPN2, SALL1, GAL3ST4, HHIP, FANCG, HSPB6, SCAND3, ZNF334, GPSM1, CNTN3, SPTBN5, PARD6B, POLQ, CHST6, PDE3B, MAPK13, CDCP1, ASXL3, PLK4, IFFO2, HLA-DQA1, C1orf105, PPP4R4, LRCH2, NPR3, PCLO, RIMS4, POC1A, MICALL2, LRRC27, ZFP69, TTC39C, NEFM, KIAA1614, CFAP126, SPMIP4, FBXL2, RANBP17, CHST11, SETD1A, EPCIP, GIMAP8, TMEM169, GLB1L, SLC1A7, RTKN2, SH3BGR, CLEC2B, ANKRD33B, CDH2, ZNF713, STK26, DZIP1L, RNF152, ZNF8, CD93, PAK4, SPATA31H1, BMAL2, NPR1, PFKFB1, NCS1, SOX17, CACNG4, LRRC17, PARPBP, EFS, ZFP41, SEPTIN3, CLDN1, SRGAP2C, C18orf54, MXRA5, CNTNAP2, NCAPH, ZNF785, CCDC136, SNAP25, SLC2A1, ULK4, FABP4, TRAF1, LYPD6, PCDHA11, SEMA3E, FGF9, EPHB3, BUB1, MGAT3, NEIL3, LYSMD2, SPON1, KIF15, SLC22A31, ROR2, TBC1D32, CACNA1A, TOP6BL, KDM6B, CAT, LPAR2, IGSF3, PAQR5, CDC45, RAB6B, TNNT2, GRIP1, CNTNAP3, GPRIN1, ILDR2, TMEM106A, PSAT1, SMO, L1CAM, COL4A3, GIMAP6, REC8, MFAP2, IGSF9, MPP2, FBN2, USP43, DZIP1, SDSL, SEMA3D, ZNF793, S1PR2, TRAF4, ESPL1, SCARA3, ZNF888, E2F7, SLC44A3, GLI2, CPS1, FOXO6, GABBR1, KIF21B, BMF, MYO15A, SAMD14, BRSK1, KRT18, STAP2, PAQR7, HAUS3, ABCA9, SORCS2, MNT, ARHGAP39, CA4, ANLN, CLIC5, INCENP, L3MBTL1, PIF1, HLA-F, DPPA4, C1RL, JMJD7-PLA2G4B, FBXL18, CSRNP3, KIAA1755, LSMEM1, SFXN2, CTSF, TOP2A, KRT8, KLHL4, AHNAK2, SBNO2, APBA2, TRIM9, SOX5, CRMP1, DNAH1, RIMS2, BSN, FAM227A, CLGN, CENPM, CPT1C, CABYR, MYMX, AIF1, MAP3K12, NHSL3, PCDHA4, KRT19, PGGHG, ST6GAL2, AFAP1, CDYL2, ZNF514, GBP4, RNFT2, MCM10, WWC1, CUBN, PCDHGB6, HHAT, SLC7A1, GRK3, TRIP13, SEZ6L2, MEX3A, GNB3, ZNF850, PPP1R16B, ZNF469, HHEX, KATNIP, SAPCD2, INO80E, OGDHL, CNN1, ANKRD18B, NAP1L3, PCBP3, GPR162, LRRC38, ADAMTSL3, RPRM, NALF1, P2RY14, SCML2, FBF1, MINAR1, TMEM255A, RAD54L, ETV4, ABHD17C, AGTR1, GIMAP4, IGFBPL1, NLGN4X, FANCA, SLC35F2, SMOC1, MMP11, HCN3, RPL3L, ZNF660, KIF14, DNAAF11, VSIG4, REXO5, KIF1A, CDH24, CD53, EFNA5, CCDC150, CD14, ZNF48, LTB4R, HLA-DMB, PCDHGA10, ERBB3, CCBE1, KIF11, LPIN3, GPC6, MED12L, SDK2, PSRC1, MCHR1, GPR173, PLEKHA7, CLEC14A, PAQR6, BHMT2, TECTA, GLIS2, ADAMTSL1, C1QTNF9, ADGRL3, NNAT, NEK2, STIL, DACT3, ZIC4, ZNF69, PRR12, MAPK11, AMHR2, RNF207, ADGRF5, FAM110D, NUAK2, MASP1, AJUBA, PTPRC, FKBP10, PI16, SPA17, LSAMP, DEPDC1B, ACSL5, SHCBP1, GLB1L2, CKAP2L, NBPF12, KIFC1, KIF18B, ELOVL6, P2RY2, CCDC169, SCN8A, ABTB3, CLDN11, AURKB, ANPEP, PLS1, PLCH1, H4C3, RELN, PCDHB15, GPR34, FMNL1, CA2, PCDHGB4, ART3, PCGF2, CEP72, POU4F1, YIPF7, COX7A1, PCDHB14, SNPH, HOXB4, ADGRG6, BDNF, PNPLA3, TBX18, E2F2, FAT3, HLA-DRA, CACNB3, KLHL17, SORD, WDHD1, PLCXD2, PCDHB9, AXIN2, FCHSD1, FIGNL2, HIC2, COL21A1, TRIM62, ADHFE1, SEMA4G, USP51, EFNB3, ANKDD1A, KCNH2, TMOD4, DIPK2B, XRCC2, HYAL4, ADAMTS20, CENPO, USP35, TRNP1, CYP46A1, USP9Y, WDR31, PTK7, ASB12, ANKRD13B, NUDT11, ALOX5AP, USP6NL, CENPK, CDC25C, CDH7, PSMC3IP, RCOR2, UBAP1L, RTL9, TLE2, FANCD2, CEP170B, TIGAR, ADH1B, SYT6, ORC6, PCYOX1L, OXTR, SOX12, LRFN3, TYROBP, PERM1, CRLF1, DDIAS, NBPF11, STEAP4, NECTIN1, NEK8, STAC, WDR17, HLA-DQB1, CTXN3, ULBP3, LAMA1, STX1A, TRIM41, PCDH10, ARID3A, BIRC5, TMEM79, CA5B, FOXM1, RAD51, CACNG8, IGF2BP3, SDC1, EFNA4, MOXD1, RUNX2, MYL4, RERG, CAMK4, PTPRN, SMIM10L2B, ASPM, CLEC3B, ASPA, FJX1, DTD2, GMIP, CDCA5, MDFI, LEF1, TMPPE, KCNT2, B3GALT2, AGER, AGRN, CASS4, NPTXR, SCN5A, USP27X, LRRC37B, PCDHA6, ZNF682, ZNF81, FAM169A, CD38, FBXO40, GPSM3, MYOC, VASH2, COL22A1, ZNF681, ZNF114, CGN, CFAP20DC, RPL39L, FOXO3B, FSIP2, CLCN2, SLC29A4, WDR72, FXYD1, LMNB1, SLC12A9, CYP27C1, ANKRD37, NEURL4, NACC1, COX4I2, SHISAL1, TNFRSF14, CDT1, DISC1, PLN, PLXNA4, GJD2, MASTL, E2F1, IGF2BP2, SOHLH2, PPP1R27, PNMA2, MKI67, SRC, HIRA, EDA2R, LYSMD1, BTNL9, GIMAP1, GAP43, C5orf34, TRAIP, KIAA1958, PIMREG, STC1, SKA1, SOX11, ZSCAN22, SAMD5, LDHD, IL17RB, CORO7, DRP2, RPSA2, ELFN1, CXADR, ATAT1, SV2A, TNFSF4, TTK, RGN, CCNJL, PYCR1, ZSWIM4, EME1, LPAR4, AK5, SHB, KCTD1, UAP1L1, SNAI1, ACTG2, PITPNM3, MELK, MMP16, XYLT1, PPP1R37, TRMT9B, KIF7, CDC7, APBA1, RABL2B, ADAM12, CCNA2, G6PD, FKBP11, BLM, HIGD1B, DPYSL5, POU2F2, SCN3A, ERC2, ABRA, PLIN5, PASK, CCNB2, TENM3, USHBP1, SLC47A1, ADAMTS13, BCAS4, ABCA7, PCDH15, ZNF883, PDZD4, CRTC1, GALNT13, XRCC3, LOXL3, ZNF865, MAB21L1, CDCA8, KNL1, ARHGAP11A, THBS2, LRRC1, DENND6B, RNF182, ACVR1B, BNC1, ZNF610, MYCT1, CDNF, POLE2, GPIHBP1, EGLN2, ZNF697, ARMC2, DOK3, KBTBD12, WNT2B, EPHB2, BEND3, RNASE1, LOC122526780, F2RL1, HOOK1, ARHGEF15, SCARA5, GPR63, KRT80, MAFK, GINS1, C3orf70, HMGA2, PKMYT1, NRIP3, CORO2A, SPC25, ABCA8, ITGA2, PPP1R3A, KIAA0040, ZFHX2, IL16, POLR1G, FHL5, ARMC9, TMEM35A, PTPN20, TRIM59, TCF20, RPL36A, ASB11, BRINP1, PCDHB2, TNFSF10, CYP4B1, SACK1G, RGS17, BUB1B, PCLAF, SATB2, PLCB2, ZSCAN23, BCORL1, PLXNA3, FAM111B, CRISPLD1, ZC3HAV1L, MYCL, FAM131B, B3GALT5, KIF24, RAB11FIP4, MYRF, CD24, SALL4, NACAD, NBPF8, VWF, TMEM121B, SOX8, CHEK1, DFFB, GPC2, DACT1, AK4, ERF, MAP3K9, ANO8, ESCO2, SPIN4, ROBO2, KLHL33, KCNJ6, FUT4, IGSF1, TET3, ZC3H4, PFDN5, CLN6, TROAP, ENDOG, SHROOM2, ZNF618, SLC22A15, CDH3, CARMIL1, KDM5D, TNFRSF25, CMIP, CLSPN, GIMAP7, CTSV, IL15RA, CX3CR1, MCOLN3, MFHAS1, WHRN, SULT1C2, NUF2, S100A9, PTX3, GRAMD1B, INAVA, OPN3, PDE6B, ACBD7, ZWINT, INMT, CDK5R1, GJA4, NUDT10, HLF, DNMT3B, TECRL, SUSD5, TAF4, FBXO41, SCLY, E2F5, CIT, ZNF749, RGS4, DLG4, HYAL1, EME2, KIAA1549, TEDC2, HOXB9, NBPF15, NLRP2, TCF7, DMC1, RAB3B, UPK3A, OLFM1, DOK6, IQGAP3, PTCHD4, SPP1, PRR11, LIPG, MYMK, KNDC1, AVPR2, SHC3, BTBD19, KLHL34, MATCAP1, ABCB9, SLC6A9, SLITRK5, ZNF488, MCM8, MELTF, PABPC4L, CCNE1, PLK1, CLBA1, SLFN13, CRB2, CDC6, PRF1, UNC13C, KIF26B, IL17RD, SHISA9, PBX2, CFAP44, PRX, KANK3, LHX4, KIAA0753, RBP7, CNTNAP1, SCUBE3, NDOR1, KCTD15, SLC25A22, ERMAP, IDI2, MAPK15, ABCA10, RAPH1, TRAM1L1, CDCA3, TENT5C, VANGL2, SRGN, PDE2A, DPYSL4, ESAM, GDF11, QRICH2, TEPSIN, SNAPC4, COL13A1, C1QA, IQCC, MATN3, CA8, TSPAN11, ASF1B, CCN3, SLC4A8, MAP9, PCDHB10, FTCDNL1, ZBTB42, CBX8, ADAMTS14, CPA4, TRIM36, AMER1, FANCB, SIRT6, SRCAP, RAD51AP1, ACOT1, MYEF2, SYT1, CD300LG, GABRB3, AQP7, PACSIN1, AMH, ETNK2, HELZ2, ELOVL4, RFX1, SARS2, VWCE, PAPPA, DHFR, NR6A1, BICDL1, NRAP, QPCTL, ADCY7, KIF4A, PROM1, PLVAP, MTMR7, SNAP91, RPS17, HSF4, TSPAN8, CENPF, ASIC1, ACE, DLGAP5, ZFP69B, RGCC, SCAMP5, PRRT2, CCN5, MAGEE1, SRSF12, CFD, B4GALNT4, TEX9, MBD6, ARHGEF16, RORC, STOX1, MEX3B, UNC80, RNF122, MNMIP1, SKIDA1, SCN4B, ADGRV1, RBPMS2, MYBL2, NKAIN4, TRIM71, ADAMTS7, PCYT1B, TMEM198

Column: mmc2.xlsx-5-DMTvsFSM-geneID
Genes (422): ESAM, ADRA2A, ENAM, ABRA, COL9A1, LRRTM3, ADAMTS19, TNFSF10, PAQR5, BEX1, CDH3, SCARA5, DIPK1C, AKR1C3, NRAP, KCNMB2, LIX1, VIPR2, RERG, PI16, PIK3CG, ABCA6, FER1L5, SOX10, ADAP2, HOXB5, LILRB5, AIF1, PHOSPHO1, NRROS, MS4A7, COL20A1, GLDC, BCL6B, LIN28A, ACAN, VSIG4, MAB21L1, NDST3, ZNF596, DCC, CRLF1, COMP, COL6A6, MS4A4A, MPZ, MSR1, LIN28B, PKIB, PIK3R6, PTPRC, GFRA3, GNA14, NR5A2, PLS1, ZNF366, GATA2, FOXD3, HBA2, AGTR2, ZNF585B, BMPER, PCBP3, ASB15, PPP1R3A, HLA-DRA, LCP2, NPR1, SALL1, CASQ1, ZNF662, C5orf63, BRINP1, PPP1R16B, ASB12, FAM78B, SLC4A1, MCHR1, SALL4, NOTCH4, ANO1, STBD1, SHISA6, EMX2, PIWIL2, VIT, C14orf180, PRND, LSMEM2, CGAS, CD163L1, OSTN, PCDHA6, XPNPEP2, RPS4Y1, LY6H, KLHL14, VWF, MPO, CA10, SCG2, ARHGAP20, DSCAM, SLC24A4, GRIA2, MADCAM1, PCDHA10, MKX, TENT5C, APOD, SP5, ESRRB, DPP6, STEAP4, HHEX, MOCOS, NOS2, CYBB, HOXB9, ARHGEF16, WDR17, OAS2, ASB11, CCDC190, USHBP1, ECRG4, PPP1R27, DUSP29, MR1, PCDHGA9, CDKN2B, NLGN4Y, CXCL13, ZFY, TM4SF18, GIMAP8, HEMGN, IL16, EGFL6, PTPRN, PTGS2, PRIMA1, SHISA9, IGF1, ZIC2, HBG2, CD34, P2RX3, DOCK3, UBE2QL1, QNG1, TMEM59L, TRABD2B, PEG3, C1QA, EN1, SSC4D, LRRC3B, HLF, RTN4RL2, PCDH15, LBX1, APOL3, HBB, S100A9, MMP9, HEY2, RGR, OTOF, ASIC4, FCGBP, FCER1G, CYTH4, CRB2, TNFAIP6, SYT17, SYTL5, RGS7BP, MYCT1, LYZ, USP43, FGF4, CD163, IL33, IRF8, SOSTDC1, RET, CD28, ANKRD18B, RNASE1, MMRN1, C1QC, ABCA9, PLVAP, TMOD4, HNF1B, MTUS2, TRIM46, TLE2, ABCA8, ADCYAP1R1, CTSF, OMD, RGCC, TC2N, KL, KCNIP3, CCR1, CX3CR1, ATP2B2, ADAMTSL3, TACR3, ANKRD65, NTRK3, ARHGAP15, NCKAP1L, S100B, TNMD, ACE, GIMAP4, ARHGAP36, GSTM5, SEMA5B, TAL1, CORO2A, DNAH8, LYVE1, SOX17, KRT19, GMFG, ABCA10, F2RL1, SPTA1, KDM5D, TLR5, SOX2, CDH5, KCNT1, KBTBD12, FGF18, SULT1E1, WDFY4, TECRL, AGTR1, RASD2, HSPB6, ADGRF5, CASP10, CASP1, NRXN1, FBXO40, HCK, PKP1, DCLK3, TNFRSF14, AVPR1A, PPP4R4, RNF175, STAB1, EXOC3L1, DIPK2B, SLCO2B1, MYL10, ASB18, TRIM71, HOXB6, PRPH2, CTSV, GASK1A, ZNF736, SHE, DDX3Y, GRID1, SLC5A1, GPIHBP1, ANKRD2, NCF2, PDE2A, SHOX2, GBP4, CCL21, SDSL, GIMAP1, PLN, OXER1, SRGN, CD93, C11orf96, CLEC14A, DLL4, TENT5B, CNTNAP4, MYL2, CCN3, GDF15, DCHS2, GJA4, SULT1C2, OGDHL, ART3, C3AR1, CHL1, GCG, FOXD1, SACK1G, GLB1L2, RIMS2, ROBO4, CSF2RB, ASPA, MFNG, STMN2, IHO1, EIF1AY, PLEK, SCT, SV2B, ADCY4, FOLR2, LGR5, PCDHA11, SIGLEC1, ALAS2, FABP4, PCDHGA6, HOXB8, HPGD, SLC6A1, ZFP42, FERMT1, TNXB, ANKRD37, ITGB4, COX7A1, CLIC5, ZNF536, CD53, ZNF280D, TRPC6, RPL3L, GATA3, SLC7A10, HLX, SH3BGR, TBX4, CLEC3B, CD14, C1QTNF4, CALCR, LAIR1, DPT, PHETA2, UTY, TYROBP, SOX18, KRT40, MS4A6A, SCX, FBXO41, MRC1, FAM124B, CSF1R, ADAMTS8, TAS1R1, INMT, C1QB, LVRN, TMEM40, PHACTR3, SCN4B, IL10RA, CAT, TMEM273, KANK3, PENK, CMKLR1, DKK1, NOVA2, STRIT1, FGF6, LRRC2, GGTA1, KERA, RORC, PNPLA3, CD84, KIAA0040, ENPP6, PLP1, METTL21C, CLDN6, GIMAP7, ICAM2, CETP, TRIM4, ITGAM, MPEG1, SPRED3, POTEF, ARHGEF15, ADH1B, LRRC38, TNN, PCDHA4, ENTPD2, EMCN, BTNL9, NPY, USP9Y, PLPPR1, ADAMTS20, LHX6, WNT4, OIT3, MASP1, ABO, GIMAP6, BCL11B, ZNF804A, GPR34, SYNDIG1, TNFRSF11A

Column: mmc2.xlsx-6-DMPvsAMP-geneID
Genes (549): FJX1, ERCC6L, RPP40, AVPR2, HUNK, STMN2, NEFL, HAP1, JAKMIP2, HLA-DPA1, OPN5, ASPM, HOXB8, SLC29A4, C2CD4A, SDC1, CDCA3, KNDC1, PSMB9, CDC25A, BATF2, FNDC10, GYG2, IGF2BP3, FSD1, ARPC1A, PCDHGA4, LRRK2, PTX3, TSPYL5, MLKL, CDH5, PRR33, DEPDC1B, KIAA1549L, PAQR4, PYDC5, CHRDL2, TFCP2L1, NPPC, PLEKHG4B, CD24, RET, SALL1, APOC1, SPOCK3, CA3, PLXNA4, TIAM1, LNX1, AOC3, PPM1E, SEMA4G, PFKFB4, SLC13A3, RND1, ABCA6, TMEM182, TMEM200C, DCC, DIPK2B, CMKLR1, DMRT2, PCDHGB3, RGL3, CHRM3, CAT, HOGA1, SYT1, MB, CYP4F11, TRPM5, SHE, KIF20A, TOGARAM2, ABCB9, SLC38A4, KANK3, SLC4A8, NEK2, CTSF, CDCA5, SLC6A1, CENPI, VIT, HOXD4, KCNH2, VWF, HRNR, CHST6, PCDH15, SLC7A11, CDCA8, DSCAM, DLL4, PRODH, PCYT1B, CENPM, KRT18, ARHGAP11A, NOS1AP, BCHE, CALCR, ADHFE1, FGF9, CFAP45, CXCL2, TTC9, NKX3-1, ESAM, MLLT11, SCAND3, SYT14, CSF3, CDH2, PCDHA11, ZFP69B, FOXM1, TENM2, DIAPH3, POC1A, DTD2, DPPA4, PLK1, RABL2A, E2F2, SERPINA3, SLC12A8, KIAA0040, BCL11A, TMT1B, CACNG4, SLC24A4, KRT19, KCNK1, NDC80, STEAP4, LYPD1, PTPRN, TMEM273, GAP43, MT1M, MMP16, PCDHA4, C13orf46, GALNT5, ST8SIA2, DRP2, INAVA, DOCK8, CCDC89, KIRREL3, CLEC2B, KCND2, ELOVL2, CYP46A1, LYPD6, TMEM178A, LINGO3, COX7A1, RAD51, FMN2, GREM2, TC2N, FAIM2, ABCA10, WNT9A, MLXIPL, SYT13, EXOC3L4, XRCC4, PRRT4, MAL, PKMYT1, C11orf87, CDH7, MINAR1, SLC38A5, CCNA2, KRTCAP2, KREMEN2, CXADR, ALG10, BTNL9, GBP5, NUF2, TRIM59, CDC20, LIN28B, HLA-DRA, PGR, GGTA1, ST6GAL2, CABYR, PAX1, ASPNAT, CENPK, ST6GALNAC5, SKA3, ORC1, SLC6A15, KIF18B, CYP4B1, IL10RA, C5orf34, IMMP1L, PEG3, RASSF7, NRG2, TEDC2, STK33, ANLN, COL22A1, ITGB6, OCIAD2, TNFRSF4, LPL, HSPA6, VSTM2L, CIMIP2A, SHISAL1, TNFRSF1B, DIO3, ZFP3, ADH1B, PRIMA1, PKIB, AKR1B15, FAM240C, TMEM119, PLEKHN1, DSC3, CKAP2L, TEX101, CD93, LMO3, MYO16, FLG, ADGRF5, CDC6, NAP1L2, TCHH, THOC3, RAB3B, TUBB3, TOX, F2RL2, TNFRSF14, STAB1, ZNF730, RAB44, HTR4, ADGRA1, FABP4, DPF1, TRPV5, CMTM7, CENPA, ATP8A2, SGO1, RGS4, ZNF727, IGFBPL1, LPAR4, HJURP, CNTNAP3, MUC3A, IL33, SOX18, GNA14, TUSC1, DUSP9, EXTL1, MGST1, PWWP3B, PLS1, CAPG, STRA6, CEP295NL, DGKI, SACK1F, ZNF667, SERPINA5, TMSB15A, ADAMTS20, LACTB2, OTOF, RNF182, BMP8B, PCDHB2, XAF1, COQ8A, APBA2, KCNE3, CPA1, EFNA4, TACR2, SACK1D, CA12, RAD51AP1, ZNF471, FAM111B, L3MBTL4, IGF2BP1, GPIHBP1, CHL1, PECAM1, TAGLN3, CHAC1, TEX30, ZNF662, CABP4, NDST4, NEIL3, HSPB6, PTPRQ, OPN3, CDK1, DGKG, SKA1, HRCT1, FYB1, SLC27A6, ABHD17C, TLR1, CADM3, GIMAP7, RGS17, NCAPG, PCDHA12, GREP1, BDNF, DCX, ATPSCKMT, SHC4, EEF1E1, CDC25C, VAT1L, GIMAP4, DNAH14, SGSM1, C1orf226, SNAP25, MYBL2, AP3B2, KIF4A, ACSM5, CORO2A, DENND2D, TULP2, TPRG1, ZNF530, ADORA1, ABCA8, CSRNP3, EPHA7, PEAK3, CTXN1, TREH, FMO2, PIGB, IHO1, LYPD6B, EFNA3, SLC5A9, VWCE, XKR5, DTL, BIRC3, TNNT2, CCNE1, KCNJ12, NXPH2, KIF14, INA, ADAMTSL1, CCN5, PAQR5, C1orf115, PAMR1, BIRC5, EFNB3, BUB1, PNMA3, TMA7, RORC, NRAP, PLVAP, TMEM216, HMMR, E2F8, CRABP1, PCDHGA2, B4GALT6, MYO1G, APOL1, CLIC5, AURKA, TRPV4, ACTL10, PLIN5, PCDHGA5, POLE2, SIK1, BTC, ROBO4, TACR3, APOD, CDCA2, ARSI, LAD1, RAB37, ECHDC3, CLEC14A, WWC1, ADGRE2, TSPAN11, CDCA7, DEPDC1, NLRP2, PROSER2, MSTN, KIF18A, TPO, ELAVL2, GJA4, PNMT, ACKR1, CFAP20DC, SULT4A1, KCNG1, ANKRD18A, LRP2, HR, ZNF467, CES1, TRIP13, COL26A1, SGCG, CCBE1, MCM10, GPR4, TRPV6, ANG, GIMAP8, EVA1C, SLC2A9, SLC45A3, DRAXIN, INHBB, TCEAL2, UCHL1, GBP4, MYOC, C10orf90, P2RY6, C1orf105, SPP1, CPXM1, PERM1, CLIC6, DRD1, RTKN2, SMIM10L2B, UHRF1, AURKB, TTK, MYH1, CLDN5, CRISPLD1, TNFSF4, ZXDA, CHRNE, TAS1R1, HLA-F, SPINT2, ABCA9, MTMR11, NUPR1, SERPINF2, E2F7, FHL5, NCAPH, SLC2A12, LRFN5, PHKG1, CEP15, ADORA2B, ALDH1L1, MELK, AGTR1, DLGAP5, CCDC169, FAM169A, KLHL33, PBK, SLC10A1, POLQ, DPYSL5, SHCBP1, RPL3L, HLF, CEP55, RASGEF1C, EPHB2, KLHL4, KCNF1, TTC24, ADAMTS3, NKAIN4, HASPIN, MT1E, GJD2, RASL10A, DNAJC12, PKP1, DKK1, ESCO2, SYT6, CGAS, CENPW, DYNLT4, LIPG, PPM1N, MARCHF4, SCG2, ELOVL4, CENPU, PHETA2, ZNF736, NRG1, LSAMP, CYP27C1, ENPP5, PIMREG, RGN, PCLAF, MX2, DDIAS, IL15RA, IGF1, KCNT1, SCML2, ERC2, UBE2T, C2CD4B, PLK4, GABRA5, TMEM233

Column: mmc2.xlsx-7-DMPvsFMP-geneID
Genes (291): SULT1E1, PLPPR5, PCDHGC5, CNTNAP4, DOCK8, DCLK3, CCK, PLEK, MYCT1, CYBB, TUSC1, PAQR5, ALAS2, WDR17, SPI1, ZNF471, IGF1, ROBO4, PCDHA10, ANKRD18A, NPPC, GGTA1, ABCA10, PLS1, C11orf87, NEFM, LAPTM5, WNT2, ARHGAP36, PCDHA11, PLCH1, TRIM46, TNN, TRIM58, HLA-DRA, CD14, CALML6, PI16, TYROBP, FAM169A, AVPR1A, SLC44A3, SLC7A10, SNAP25, HOXB8, DCAF12L2, HSPB6, KIAA0040, ABCA6, PARD6B, ADH1B, SOX18, HLA-DPA1, RGS4, PCDHA12, TNFRSF11A, CYSLTR1, RNF182, PHOSPHO1, SYT6, FHIP1A, CGAS, C5AR1, BRINP3, SLC24A4, STMN2, APOD, NCKAP1L, PIWIL2, COX7A1, DIPK1C, CD53, PNPLA3, MAP3K9, CD93, GATA3, MPP7, KCNMB2, GFRA3, COMP, PPM1E, FAM227A, OMD, C1QTNF4, ENTPD2, MMP23B, ABCC8, CCL3, LMX1B, SHISA6, DIO3, CCL3L3, DCC, COL4A6, FGF18, KERA, WDFY4, LRRK2, CALCR, TRPV2, ADORA1, IHO1, PKP1, GCK, FZD9, AGTR2, FRMD5, SYT14, TC2N, TBX5, PEG3, ALPK2, GJD3, OIT3, MADCAM1, IRF4, ADGRF5, NRXN3, TBX4, PAX1, SCG2, PCDH15, CXCL2, EXPH5, IL33, CACNG8, ADAP2, DMRT2, HBB, MX2, CLEC3B, HLF, GABRA3, RGR, TNFRSF1B, INA, ANKRD18B, NALCN, KANK3, DSCAM, ECHDC3, CASP1, NPY, TACR3, TRHDE, HOXB6, FBXO41, ADH1C, GIMAP6, ZNF736, SALL1, KL, PTGIR, CD163, CDH5, LVRN, PCDHGA2, CTSF, B3GALT9, C3orf52, DPT, APLNR, SLC4A1, STAB1, LIN28B, PRND, MYL2, PENK, PCDHA4, NEFL, LAIR1, FCER1G, FABP4, MFAP3L, PTGS2, C1QC, CLDN5, CAT, FGF16, GJA4, NAALADL1, TCEAL5, ESAM, PRIMA1, CHRDL2, LHX9, GPIHBP1, ARHGAP15, NUPR1, SRGN, ABCA8, DPP6, GIMAP4, IL1RAPL2, HOXB5, BTNL9, ZXDA, CXADR, LYVE1, GJD2, B3GALT5, SIGLEC1, ABO, B3GALT1, HOXB7, SOX7, MRC1, INAVA, KRT19, PLVAP, MARCHF4, CCL4, DYNC1I1, PTCHD4, ADAMTS20, IL1B, MPO, REM1, MST1R, EPPK1, HLA-DOA, C4B, PRPH2, NR6A1, APOL1, LYPD6B, NOS1AP, POU2AF3, HBG2, TNMD, CASQ1, TSPYL5, FMN2, CA3, AGTR1, VIT, CLIC2, SLCO2B1, PKIB, GRID1, PACSIN1, PTPRQ, VWF, AOC3, ESRRG, MYOC, TNFRSF14, ZNF229, CXCL8, KCNT1, TCF15, ZNF662, GSTM5, SPRED3, ZFP3, ZNF667, C2CD4B, POLR3G, PECAM1, C1orf226, IL10RA, GAB3, PHETA2, PCDHGA5, NOG, GIMAP8, CLEC14A, COL20A1, DCAF12L1, NFE2L3, MFAP5, ABCA9, SLC8A3, IRF8, CEBPA, EXOC3L2, KCNG1, MYL3, DLL4, QPCT, ARHGEF15, RNFT2, IRX2, BCL6B, DIPK2B, OTOF, SLC12A8, ZNF835, NLRP2, ASPA, HPGD

Column: mmc2.xlsx-8-TDMBvsFMP-geneID
Genes (645): LMX1B, GIMAP8, LVRN, CDKN2A, FAM149A, EDA, ITM2A, NAT1, SLC6A17, TRABD2B, PCDHB11, SPSB4, JAK3, CXCL8, TNFRSF11A, ISLR2, CEND1, ST6GALNAC3, PABPC4L, SMOC2, NPY, CACNA1G, NCKAP1L, GJD3, PRSS35, LYVE1, SLC7A10, IL33, KY, SCN2B, INHBE, MMP23B, LINGO1, ITIH5, SEPTIN5, GALNT17, NOVA2, TMEM72, GGTA1, LRRC4B, PIANP, DOCK8, TMEM240, WNT11, GOLGA7B, ALDH1A2, HOXC11, FGF13, SH2D3C, RNASE1, GALNT8, NYAP1, GIMAP4, LIX1, GBP2, DSG2, IL10RA, IQGAP2, MYRF, LYPD5, LRFN5, HPGD, SLC7A2, POU4F1, SHISA6, PAX7, SLITRK5, AMH, KERA, SYNDIG1, CCL3L3, ZDHHC15, PKP2, SMIM10L2A, ITGA9, NEFH, DPP6, C4B, NLGN4X, ZNF835, KCNE5, IL1B, ARK2C, TLE2, CNTNAP2, KIF5C, SLITRK6, KDR, C7, CALML6, PEAR1, ZFP92, PRTG, FLT4, EPHA3, VIPR2, ADAMTS17, RNF144A, SH3TC1, C1QTNF12, GPIHBP1, SCG2, NR4A2, IL11RA, PDZK1, ITGBL1, NPR1, CD200, ERG, GARIN1A, DUSP2, CXCL2, NTN1, PHACTR3, JSRP1, GALNT6, NRARP, HMGCLL1, ALAS2, NTRK2, KIF26A, CYSRT1, SLC24A4, MAFB, STOX2, PTPRZ1, TPPP, NEU4, CYYR1, MTUS2, SPI1, CSRNP3, CRISPLD1, ADCYAP1R1, CDKN2B, MARK1, PLEK, TMEM176B, NPTX2, KCNJ6, NRK, ADAM22, SORL1, BEND5, ARHGAP36, B4GALT6, GLI1, COCH, RGS5, PCDHB4, TNN, JPH1, ZNF711, SLCO2B1, BMP7, TAX1BP3, DIPK2B, OMD, TDRP, RASIP1, SLC4A1, C1QTNF4, FAT3, SPARCL1, RARB, ADAMTSL3, NMNAT3, WIPF3, CHST1, RYR2, BEGAIN, GFRA3, C3orf52, LXN, CD163, NAALAD2, ASXL3, PPP1R9A, GCK, SFRP2, UPP1, APLNR, SOX11, RASL12, FGF16, MICB, PDE10A, ANOS1, LRRN1, NUP210, DEF6, ADAMTS16, IGSF22, FOLR1, CA3, TSPOAP1, DCX, KCNAB3, FRMD5, CD93, SEMA4D, PDZD2, COL21A1, ADGRB1, EXOC3L2, LCP1, TC2N, IL1RAPL2, KANK3, RASGRF1, CCDC3, AVPR1A, EBF2, CCNJL, MYF6, AJAP1, KIAA0040, HOXC10, PHEX, DCAF12L1, NKD1, B3GALT9, KCNQ2, DMKN, WSCD2, PROM1, EPHX2, TENM1, NDNF, GDF15, NKD2, ELOVL2, CYSLTR1, CYP27C1, DACT2, TMEM59L, CD101, ADAMTS9, MPPED2, ESRRG, SHISA3, CXCL14, FGD5, MADCAM1, PDPN, GSTT2B, SOX7, ANK3, UNC13D, HBB, FGF10, GRIA4, CDH23, ALPK2, EGF, SERPINB7, IGSF1, COL22A1, KCNA6, PDE9A, SLC22A31, CASKIN1, LGI2, CLMN, FCER1G, WDFY4, PCDHB15, DSC2, RHBDL3, ROBO2, GRIK5, OGN, IL20RB, GPRC5C, LCNL1, UNC5C, PTCHD1, SDSL, ST8SIA4, RNF182, TSPAN11, FOXP2, CBX2, C2CD4B, CALCR, SCARA5, DIPK1C, EMCN, PCDH1, PARP15, REM1, CHAC1, EMILIN3, PDE3A, C1QC, PLBD1, NTNG1, CD53, SLC38A3, COL20A1, DTX1, HOXB6, GPRIN3, MGAT3, C4orf54, PDZD4, LY96, SACK1G, P2RY1, BRINP3, PDK4, CAPN6, FOSL1, HIF3A, RDH5, FZD9, ABO, LDHD, PIWIL2, LRRC3B, PLCB2, HLA-DPB1, LAIR1, KNDC1, VDR, SLC16A9, PKD1L2, ASTN1, DIO3, PEG3, MERTK, CCDC9B, PAK3, TSHZ2, ERFE, PRRG3, ADCY5, DCLK3, PLPPR5, HLA-DRA, DMBT1, CDH4, CYBB, FGF5, ADH1B, MAP3K9, SFMBT2, MEOX1, GPC3, ATP1B2, PCDH19, MARCHF4, DCHS2, DLL4, ABCA10, SPEF2, HBG2, HLA-DOA, IGF2, CACNB4, GNAL, ZNF556, SH2D6, TMEM130, MTMR7, ARHGDIB, P2RX5, PLP1, EPHB6, DMRT2, EBF4, FOXS1, CADM2, LGR5, PCDH17, SLC46A1, SLC24A3, ANKRD2, SLC22A3, RBPMS2, POU2AF3, SLC46A3, PURG, MRC1, HS6ST2, ADORA1, KCNT1, HHIP, IRF8, ANGPT2, COL9A1, TCEAL5, FAM184A, PWWP3B, NELL1, TCF15, CECR2, AGTR2, VANGL2, FLRT1, GFRA2, GIMAP6, PLVAP, PACSIN1, NXPH2, CDH18, MED12L, LRRN2, PLEKHD1, WNK2, GDF10, GAS2, FOSB, ESAM, DSCAM, NEBL, PAX1, ST6GAL1, PRND, RBFOX1, MYL2, SLC34A3, TINAGL1, CACNA2D2, RAB3A, PNPLA3, LRRC3, TCIM, CACNA1H, LBX1, LINGO2, CCK, TMT1B, SEZ6L2, ZNF391, STMN3, SLC4A11, C2CD4C, NTN5, CCDC88C, EPHA7, LY6H, FAM131B, LPAR4, TACR3, BTNL9, ADAMTS3, CHRDL1, BCL6B, DACH1, PCDHGA9, SCARF1, NOTCH4, FZD10, TMEM132C, RADIL, LRRC4C, PTPRD, ENTPD2, ITPRIPL1, RGS4, BMP5, PSD, LRRC7, OIT3, PI15, BEND6, ELAVL2, HLF, TYROBP, CPAMD8, MAGEL2, RAB42, HOXB7, ZBTB16, SKIDA1, NFATC2, VAX2, EGFL6, TLL1, GRID1, ST6GAL2, FLVCR2, ABCG2, ANO1, SDK2, TMC6, G0S2, CNTNAP4, IGSF10, VAV3, ENPP6, NTRK3, ZNF793, RNF207, NOS3, UNC5D, NTN3, SAMD12, FBN3, TBX4, PARM1, CFAP418, EDN3, BCHE, HOXB5, RTN4RL2, NXPH3, CD14, MYBPC1, ADH1C, HLA-DPA1, ARHGAP15, CDH5, GSG1L, SHC2, SLN, GABRA3, BEST3, BATF2, MEOX2, TERT, CYP7B1, ILDR2, CHODL, TIE1, KBTBD11, FRZB, MYOC, SULT1C4, ACOT1, FABP4, TMEM26, IRF4, NRXN1, MOB3B, HLA-DRB1, PLEKHG1, FREM2, ZNF536, MAF, WSCD1, CDC50B, IRX2, IL27RA, CCL4, NPPC, SH3GL3, DOC2B, RNF224, COL2A1, DIPK1B, PRPH2, CRABP1, MNS1, FIBCD1, B4GALNT4, ADD2, CNTN1, TVP23A, CNTN2, CACNG4, CCL3, SSTR1, ADGRF5, ADAP2, KCNJ8, SLITRK4, PTGS2, THSD7A, FGF18, WNT10A, CEACAM16, ARHGEF15, MST1R, GJA4, GABRQ, FMN2, BACH2, SOX10, MYCN, TMEM176A, SOSTDC1, FER1L6, SULT1E1, FGF12, PTPRN2, SLC44A3, PDE1A, WNK3, PDCD1LG2, KL, CDH6, BAIAP3, MYOZ1, EDNRB, EGFLAM, PREX2, CNTFR, SRL, MFAP3L, IQSEC3, CD74, ZNF662, CNTN4, KCNMB2, KCNT2, TNMD, EFHD1, EFNB3, ENTPD8, BMPR1B, PTH1R, LDLRAD4, PCDH12, COL9A3, HSPA12B, PNMA8B, RSPO3, DLK1, ALX4, ADGRG2, DCAF12L2, ADAMTS19, PLIN4, ADGRG5, PRIMA1, MSI1, MYCT1, SELENOP, ARFGEF3, AKR1C3, CISH, TENT5C, ZNF853, MYF5, ASPN, PHLDA2, GASK1A, SLC37A1, DKK1, SLITRK3, PDE1B, VGLL2, CPXM1
